Paper: PMC9062482 (part 5 of 5)
Source: Rummagene, which extracts columns of genes from supplementary tables. Genes are given as human symbols even where the study used another organism, and not in the table's order.

Column: mmc5.xlsx-KO2_RI-geneSymbol
Caption: Supplemental Table S5
Genes (2448): A1BG, AAAS, AACS, AAMP, AASS, ABCA2, ABCA7, ABCB6, ABCB8, ABCC10, ABCC5, ABCC8, ABCD4, ABCF3, ABCG1, ABCG4, ABHD1, ABHD11, ABHD14A-ACY1, ABHD16A, ABHD17A, ABL2, ABTB1, ACAA1, ACAD11, ACAD8, ACAD9, ACADVL, ACBD4, ACCS, ACD, ACHE, ACP2, ACP6, ACTB, ACTG1, ACTL6B, ACTR10, ACTR1B, ACTR3, ACVR2B, ACY1, ADA, ADA2, ADAM17, ADAMTS1, ADAMTS10, ADAMTS7, ADAR, ADARB1, ADCK5, ADCY3, ADCY6, ADD1, ADGRB2, ADGRE5, ADHFE1, ADM, AEBP1, AFTPH, AGER, AHCY, AKAP1, AKAP8L, AKNA, AKR1B1, AKR1C1, AKR1C2, AKT1, AKT2, ALAD, ALDH16A1, ALDH3A1, ALDH3A2, ALDH4A1, ALG10, ALG9, ALKBH2, ALKBH6, ALPK1, ALS2CL, AMBRA1, AMD1, AMDHD2, AMHR2, AMT, AMZ2, ANAPC4, ANAPC5, ANK3, ANKHD1-EIF4EBP3, ANKLE1, ANKMY1, ANKRD11, ANKRD13B, ANKRD13D, ANKRD28, ANKRD36B, ANKRD52, ANKRD54, ANKS3, ANKZF1, ANO7, ANO9, ANXA4, ANXA5, ANXA6, AP1G1, AP1G2, AP3B2, AP3D1, AP5Z1, APAF1, APBA3, APBB1, APBB3, APC2, APEH, APEX1, AQR, ARAP1, ARAP3, ARF1, ARF5, ARFGAP1, ARFRP1, ARGLU1, ARHGAP21, ARHGAP23, ARHGAP26, ARHGAP27, ARHGAP32, ARHGAP33, ARHGAP35, ARHGAP4, ARHGAP45, ARHGAP9, ARHGDIA, ARHGEF1, ARHGEF16, ARHGEF18, ARHGEF4, ARHGEF40, ARID1A, ARID5A, ARL16, ARL2, ARL6IP4, ARL8A, ARMC10, ARMH1, ARPC3, ARRDC1, ARSA, ARSJ, ASAH1, ASB13, ASCC2, ASGR1, ASIC3, ASPG, ASPSCR1, ASTE1, ASTN2, ASXL1, ATAD3B, ATAT1, ATF3, ATF4, ATG13, ATG16L1, ATG16L2, ATG4B, ATG4D, ATG9A, ATOSB, ATP13A1, ATP13A2, ATP1A3, ATP5F1D, ATP5MC1, ATP6AP2, ATP6V0B, ATP6V1B2, ATP7B, ATRIP, ATRX, ATXN2L, ATXN7L2, AUP1, AVIL, AXIN1, AZIN2, B2M, B3GALNT1, B4GALNT1, B4GALNT3, B4GALNT4, B4GALT3, B9D1, BAIAP2L2, BAIAP3, BAP1, BAX, BAZ2A, BBS1, BBS2, BCAM, BCKDHA, BCKDK, BCL2L11, BCL3, BCLAF1, BCO2, BCS1L, BDH2, BECN1, BHLHE40, BICD2, BICDL2, BID, BIRC2, BLTP2, BLVRB, BMAL1, BMI1, BOC, BOLA3, BRAF, BRAT1, BRD2, BRF1, BRMS1, BRPF1, BSDC1, BTBD19, BTBD3, BTF3, BTN3A1, BTN3A2, BTN3A3, BTNL9, BUD23, C14orf93, C19orf33, C1D, C1QTNF12, C1QTNF9B, C1R, C1orf159, C1orf174, C1orf35, C21orf58, C2CD2L, C6orf136, C8G, C8orf33, C8orf58, C9orf72, CACNA1A, CACNA2D2, CACNA2D3, CACNB3, CACNB4, CACTIN, CAD, CALB1, CALCOCO1, CALM3, CAMK1, CAMK2B, CAMKK1, CAMKV, CAPG, CAPN1, CAPN10, CAPN12, CAPN2, CAPRIN2, CARD19, CARD8, CARD9, CARM1, CARMIL2, CARMIL3, CARS1, CARS2, CASC3, CASKIN2, CASP2, CBARP, CBLB, CC2D1A, CC2D1B, CCAR2, CCDC125, CCDC136, CCDC14, CCDC150, CCDC157, CCDC159, CCDC17, CCDC180, CCDC183, CCDC24, CCDC28B, CCDC57, CCDC78, CCDC88A, CCDC88B, CCDC90B, CCDC9B, CCER2, CCHCR1, CCKBR, CCNB2, CCNDBP1, CCNK, CCNL2, CCS, CCT8, CD151, CD164, CD19, CD276, CD37, CD46, CD55, CD72, CD74, CD79A, CD82, CD9, CDC23, CDC37, CDC40, CDC42SE1, CDC45, CDCA2, CDCA3, CDCA5, CDCA7, CDIN1, CDIPT, CDK10, CDK11A, CDK16, CDK18, CDK2, CDK20, CDK4, CDK5RAP3, CELF2, CELF3, CELSR2, CELSR3, CENATAC, CENPT, CENPV, CENPX, CEP131, CEP170, CEP192, CEP350, CEP95, CERS2, CERS4, CERT1, CETN2, CFAP119, CFAP20, CFAP298, CFAP410, CFAP70, CFB, CHCHD5, CHCHD7, CHD2, CHD4, CHD6, CHD8, CHID1, CHKB, CHMP2A, CHRD, CHRNA7, CHRNB1, CHTF18, CHTOP, CIAO1, CIAO3, CIBAR1, CIMAP3, CIRBP, CKB, CLCN2, CLCN3, CLCN7, CLEC16A, CLK1, CLK2, CLK3, CLK4, CLMN, CLN3, CLPP, CLPTM1L, CLTCL1, CLU, CLUH, CMYA5, CNBP, CNKSR1, CNNM3, CNOT3, CNPPD1, CNPY1, CNST, CNTN2, CNTROB, COASY, COCH, COG2, COG4, COL1A1, COL25A1, COL4A1, COL7A1, COL9A2, COL9A3, COLEC12, COMMD3, COMMD4, COMMD7, COMTD1, COP1, COPA, COPG1, COPS3, COPS5, COPS6, COQ10A, COQ6, COQ8A, COQ8B, CORO1A, CORO6, COX4I1, CPLANE1, CPNE1, CPNE2, CPNE3, CPSF1, CPSF7, CPT1B, CRACR2B, CRB3, CREB3, CREB3L4, CREBRF, CREBZF, CRELD1, CRIP2, CRKL, CROCC, CRTC2, CSAG1, CSF1, CSF3R, CSK, CSNK1D, CSNK1G2, CSNK2A1, CSRP1, CSTPP1, CTC1, CTCF, CTCFL, CTDNEP1, CTNNB1, CTPS1, CTSA, CTSF, CTSW, CTU2, CUEDC1, CUL3, CUL9, CUTA, CWC15, CXCL2, CXCL3, CXorf38, CYB5A, CYB5D1, CYB5R1, CYBA, CYP1A1, CYP27B1, CYP3A5, CYP4V2, CYTH2, DACH2, DALRD3, DAP3, DAPK1, DARS2, DAXX, DBF4B, DBN1, DBNL, DCAF11, DCAF13, DCAF15, DCTN1, DCTN2, DCXR, DDAH2, DDB2, DDIT3, DDR1, DDX11, DDX18, DDX19A, DDX23, DDX24, DDX27, DDX39A, DDX39B, DDX3X, DDX3Y, DDX41, DDX46, DDX47, DDX5, DDX51, DDX52, DDX55, DDX56, DECR2, DEDD, DEF8, DENND1C, DENND2B, DENND4B, DENND4C, DENND5A, DENND6B, DEPDC1, DERL2, DERL3, DET1, DFFB, DGAT1, DGCR2, DGCR8, DGKA, DGKZ, DHPS, DHRS1, DHRS12, DHRS2, DHRS4L2, DHX37, DHX38, DHX57, DHX8, DHX9, DIABLO, DKC1, DLG1, DLG3, DLG4, DMAC2, DMAP1, DMKN, DMPK, DMTN, DNAH1, DNAH10, DNAH11, DNAJA3, DNAJB12, DNAJB2, DNAJC11, DNAJC2, DNAJC4, DNASE1, DNHD1, DNM1, DNMT1, DOC2A, DOCK6, DOCK8, DOCK9, DPAGT1, DPEP1, DPF1, DPH1, DPH7, DPM2, DPP3, DPP7, DPP9, DPY19L3, DRAP1, DRC12, DRC3, DRC4, DRG2, DSN1, DTX3, DUS1L, DUS3L, DUSP28, DUT, DVL1, DVL2, DVL3, DXO, DYNC1H1, DYNC1I2, DYNC1LI1, DYNC2H1, DYNLL1, DYRK1B, DZIP3, E2F4, E2F5, E4F1, EBF4, ECEL1, ECH1, ECHDC2, ECI2, ECM1, ECSIT, EDC4, EED, EEF1A1, EEF1D, EEF2KMT, EEIG1, EFCAB12, EFCAB7, EFEMP2, EFHC1, EFNA1, EFTUD2, EGFL8, EGLN2, EHMT1, EHMT2, EIF1, EIF2A, EIF2B4, EIF2B5, EIF3B, EIF3D, EIF3M, EIF4A1, EIF4A2, EIF4G1, EIF4G2, EIF5, EIF5A, EIF6, ELAC2, ELF3, ELMO2, ELMOD3, ELOB, ELOVL1, ELP5, EMD, EME1, EME2, EMG1, EML2, EML3, EML6, ENDOV, ENO2, ENOSF1, ENPP2, ENTPD8, ENTREP1, EOGT, EPB41L2, EPB41L3, EPC1, EPCAM, EPHB6, EPN2, EPS8, EPS8L1, EPS8L2, EPSTI1, ERBB2, ERBB3, ERCC2, ERCC3, ERLIN1, ESPL1, ESPN, ESYT1, ETHE1, ETV4, EWSR1, EXOC3, EXOC7, EXOSC10, EXOSC2, EXOSC8, EXOSC9, EYA1, EZH2, F11R, F12, FAAH, FADS3, FAF2, FAHD2A, FAHD2B, FAM131B, FAM133B, FAM135A, FAM219B, FAM234B, FAM241B, FAM3A, FAM50A, FAM76B, FANCA, FANCI, FARSA, FASTK, FASTKD3, FASTKD4, FBF1, FBL, FBRSL1, FBXL15, FBXL6, FBXL8, FBXO27, FBXO7, FBXO8, FBXO9, FBXW5, FCGRT, FCHSD1, FCSK, FDX2, FDXR, FGD3, FGFR1, FGG, FHIP2B, FIBP, FKBP1A, FKBP2, FKTN, FLAD1, FLII, FLNA, FLNB, FLOT1, FLT4, FMNL1, FMO5, FN1, FNBP1L, FNDC4, FOXP1, FOXP3, FRMD5, FSAF1, FSTL3, FTH1, FTSJ1, FTSJ3, FUS, FXR1, FXYD1, FXYD3, FXYD5, FZD6, FZR1, G6PC3, GABARAPL1, GABRD, GADD45B, GAK, GALE, GALK1, GALT, GAPDH, GAS2L1, GATD3, GBA1, GBA2, GBGT1, GCA, GCDH, GCH1, GDI2, GDPD2, GDPD3, GET1, GET4, GFAP, GFUS, GGA2, GGA3, GGH, GGNBP2, GGT1, GIGYF1, GINS4, GIT1, GLB1L3, GLG1, GLS2, GLT8D1, GLYCTK, GLYR1, GMFG, GMIP, GMPPA, GMPPB, GMPR2, GNAS, GNB2, GNB3, GNL3, GNPTG, GOLGA2, GON4L, GORASP1, GOSR2, GPAA1, GPAT3, GPAT4, GPATCH2L, GPATCH4, GPC1, GPD2, GPS1, GPS2, GRHL1, GRIN2C, GRINA, GRIP2, GRK2, GRM4, GRN, GRSF1, GSAP, GSDMB, GSDMD, GSS, GSTK1, GSTP1, GSTZ1, GTF2F1, GTF2H2, GTF2H2C, GTF2H4, GTF3C1, GTF3C2, GTPBP2, GTPBP3, GTPBP4, GUCY1A1, GUK1, H2AZ1, H3-3B, HAAO, HACL2, HADH, HADHA, HAGHL, HARS1, HARS2, HAT1, HAUS3, HAUS5, HAUS7, HAX1, HCFC1R1, HCN3, HDAC1, HDAC10, HDAC3, HDAC6, HDAC7, HDAC8, HDGF, HDLBP, HECTD3, HELLS, HELT, HELZ2, HEMK1, HERC5, HERPUD2, HEXA, HEXD, HGS, HID1, HIP1R, HIRIP3, HK1, HLA-A, HLA-C, HLA-DMA, HLA-DOA, HLA-DOB, HLA-DQB1, HLA-F, HMBS, HMG20B, HMGA1, HMGN1, HMGN2, HMGXB3, HNRNPA1, HNRNPD, HNRNPH1, HNRNPH3, HNRNPL, HNRNPLL, HNRNPM, HNRNPU, HOOK2, HPD, HPS4, HRAS, HSD11B1L, HSD17B4, HSDL1, HSF1, HSF4, HSP90B1, HSPA4, HSPA8, HSPA9, HSPBP1, HSPE1, HSPG2, HSPH1, HTR3A, HTRA2, HTT, HYOU1, IBTK, ICAM3, IDH3A, IDH3B, IDI1, IFFO1, IFI30, IFRD2, IFT122, IFT140, IFT172, IFT22, IFT27, IFT43, IFT88, IGF2R, IGSF9, IKBKB, IL11RA, IL12A, IL17RB, IL17RC, IL1B, IL32, ILF2, ILF3, ILK, ILKAP, IMP4, IMPACT, IMPDH2, ING4, INO80E, INPP5J, INPPL1, INTS11, INTS3, INTS6, INTS6L, INTS8, INVS, IPO4, IQCC, IQCK, IQGAP3, IRAG2, IRAK1, IRF3, IRF5, IRF7, IRF9, ISCU, ISYNA1, ITFG2, ITGA10, ITGA2B, ITGA3, ITGA5, ITGA7, ITGB1BP1, ITGB4, ITIH4, ITPRID2, ITSN1, ITSN2, IZUMO4, JAG1, JAML, JMJD7-PLA2G4B, JMJD8, JTB, KANK1, KANSL2, KAT6B, KAT8, KATNB1, KAZN, KCNAB3, KCNH2, KCNK4, KCNK7, KCNN4, KCP, KCTD19, KDM2B, KDM3A, KDM3B, KDM5B, KDM5C, KHDC4, KIAA1217, KIAA1671, KIF12, KIF1A, KIF22, KIFC2, KIZ, KLC2, KLF4, KLF6, KLF8, KLHDC2, KLHDC4, KLHDC9, KLHL21, KLHL35, KLK1, KLK11, KLK4, KMT2D, KMT5C, KPNA5, KRI1, KRIT1, KRT18, KRT8, KRTCAP2, KTN1, L3MBTL1, L3MBTL2, LAG3, LAMA4, LAMB2, LAMP1, LARGE2, LARP1B, LARP4B, LAT, LDHD, LDLRAP1, LEMD2, LEMD3, LFNG, LGALS9, LIAS, LIG3, LILRB2, LILRB3, LIMD2, LIME1, LIMS2, LIN37, LLGL1, LLGL2, LMBR1L, LMF2, LMLN, LMNA, LMNTD2, LOC102724594, LONP1, LPCAT3, LPCAT4, LRCH4, LRP1, LRRC41, LRRC46, LRRC57, LRTOMT, LSM7, LSR, LSS, LTA4H, LTBR, LTC4S, LTK, LUC7L, LY6G6D, LYPD3, LYPLA2, LZTFL1, LZTR1, LZTS3, MACF1, MAD2L2, MAEA, MAF1, MAGEA10, MAGEA11, MAGED1, MAGED2, MAGED4B, MAGIX, MAGOHB, MAMDC4, MAN2A2, MAN2B1, MAN2C1, MANBA, MANSC1, MAP2K2, MAP2K7, MAP3K1, MAP3K11, MAP3K12, MAP3K14, MAP3K6, MAP3K7, MAP4K1, MAP4K2, MAP7D1, MAPK10, MAPK12, MAPK15, MAPK7, MAPK8IP3, MAPKBP1, MARF1, MAST2, MAT2A, MAT2B, MATR3, MAU2, MBD1, MBD6, MCM10, MCM3AP, MCM7, MCM9, MCOLN1, MCRIP2, MCRS1, MDGA1, MDK, MECR, MED1, MED12, MED13L, MED15, MED16, MED17, MED22, MED23, MED25, MED8, MEGF6, MEN1, MEOX1, METTL17, METTL22, METTL23, METTL25B, METTL2B, METTL3, METTL4, METTL5, MFAP2, MFAP4, MFF, MFN1, MFSD2A, MFSD8, MGAT4B, MIB2, MICAL1, MICALL2, MICU2, MIF4GD, MIIP, MINK1, MITD1, MKNK2, MKRN1, MLF2, MLST8, MLX, MLXIP, MLXIPL, MMAB, MMP11, MMP23B, MMS19, MMS22L, MNMIP1, MOB2, MOCS2, MOGS, MOK, MORF4L1, MOSPD3, MOV10, MPDU1, MPDZ, MPP2, MPPE1, MPV17, MRNIP, MROH1, MROH6, MRPL2, MRPL20, MRPL28, MRPL4, MRPL52, MRPS18A, MRPS22, MRPS24, MS4A6A, MSH5, MSL1, MSL3, MSRB1, MST1, MSTO1, MT1E, MT1X, MT2A, MTA1, MTA2, MTCH1, MTF2, MTG1, MTHFD1, MTHFR, MTMR11, MTO1, MTUS1, MTX1, MUS81, MUTYH, MVD, MXD3, MXRA8, MYBBP1A, MYD88, MYEOV, MYH7B, MYL6, MYL6B, MYO15A, MYO18A, MYO1F, MYO1G, MYO7A, MYO9B, MYRF, MYT1L, MZF1, NAA10, NAA25, NAA40, NAALAD2, NABP2, NACA, NADSYN1, NAGA, NAGK, NAGPA, NAGS, NAPA, NAPEPLD, NAPRT, NAPSA, NARF, NARS1, NAT9, NBEAL2, NBPF12, NBPF14, NBPF26, NBPF9, NCAPD2, NCAPG2, NCAPH2, NCF1, NCF4, NCK1, NCKIPSD, NCLN, NCOR2, NDEL1, NDRG2, NDRG4, NDUFA10, NDUFAF7, NDUFB10, NDUFS2, NDUFS3, NDUFS7, NDUFV1, NECAB3, NECAP1, NECAP2, NEDD1, NEIL1, NEIL2, NEK5, NEK9, NELFCD, NELFE, NELL2, NEMF, NEU1, NEURL4, NF1, NF2, NFATC4, NFE2L1, NFKB2, NFKBIA, NFKBIZ, NGDN, NICN1, NID2, NIP7, NISCH, NIT1, NIT2, NKG7, NKIRAS2, NKTR, NLK, NLRC5, NME3, NME4, NMRAL1, NMRK1, NOC3L, NOL11, NOL6, NOL8, NOMO1, NONO, NOP16, NOP2, NOP53, NOP56, NOSIP, NOTCH4, NOTUM, NPAS2, NPC1, NPEPL1, NPEPPS, NPHP1, NPHP3, NPHP4, NPIPA1, NPIPB4, NPRL2, NR1H2, NR1H3, NR2C1, NR2C2, NR2C2AP, NR3C1, NR4A2, NRBP2, NSD1, NSG1, NSMAF, NSMCE1, NSMF, NSUN5, NT5C, NT5C3B, NT5DC2, NTRK1, NUBP2, NUCB1, NUCLEOLIN, NUDT17, NUDT22, NUDT5, NUDT8, NUMA1, NUP160, NUP35, NUP54, NUP62, NUP85, NUP88, NXF1, OAZ1, OBSL1, OCEL1, OCIAD2, OGFOD2, OGG1, OGT, OLFML3, OPLAH, ORC2, ORMDL1, OS9, OSBPL2, OSGEP, OSGEPL1, OST4, OTUB1, OTUD5, OVGP1, OXA1L, OXSM, P2RX2, P2RX4, P3H1, P3H3, P4HA2, P4HTM, PA2G4, PABIR3, PABPC1, PABPC4, PACS2, PADI2, PAF1, PAK6, PAN2, PAQR6, PARN, PARP1, PARP9, PAX6, PAXX, PBXIP1, PCBP2, PCBP4, PCCB, PCK2, PCNX2, PCSK4, PCSK7, PCYT1A, PCYT1B, PCYT2, PDCD2L, PDCD6, PDE1B, PDE4DIP, PDGFC, PDHB, PDIA2, PDLIM4, PDPR, PDXDC1, PDZD11, PDZD7, PELP1, PEX1, PFAS, PFDN5, PFKL, PFKM, PGAP1, PGAP2, PGAP3, PGGHG, PHAF1, PHB2, PHF1, PHF12, PHF19, PHF7, PHGDH, PHIP, PHKG2, PHLDB1, PHPT1, PHYHD1, PI4KA, PIANP, PIAS3, PICK1, PIDD1, PIEZO1, PIGA, PIGH, PIGO, PIGQ, PIGS, PIGT, PIH1D1, PIK3C2B, PILRB, PIN1, PINK1, PIP4K2C, PIP4P1, PIP5KL1, PISD, PITPNM1, PITRM1, PKD1, PKD2, PKN1, PLA2G4B, PLCB2, PLCD1, PLD2, PLD3, PLEKHA1, PLEKHA7, PLEKHG3, PLEKHG4, PLEKHG5, PLEKHH2, PLEKHJ1, PLEKHM2, PLEKHN1, PLK3, PLOD3, PLPBP, PLPP5, PLPPR3, PLSCR1, PLSCR3, PLXNB1, PLXNB2, PMFBP1, PML, PMM1, PMPCA, PNCK, PNISR, PNKP, PNP, PNPLA2, PNPLA6, PNPLA7, PNPO, PNPT1, PODXL, POFUT2, POGLUT2, POGZ, POLD1, POLE3, POLG, POLK, POLM, POLR1C, POLR2E, POLR2I, POLR3C, POLR3GL, POLRMT, POMGNT1, POMT1, POMT2, POP5, POR, PORCN, PPFIA4, PPIA, PPIE, PPIL2, PPM1M, PPME1, PPOX, PPP1CA, PPP1R12C, PPP1R16A, PPP1R35, PPP1R7, PPP1R8, PPP2CB, PPP2R1B, PPP2R2A, PPP2R2D, PPP2R3B, PPP4C, PPP5C, PPT1, PQBP1, PRAM1, PRAME, PRC1, PRDM5, PREB, PREX1, PRG2, PRICKLE3, PRICKLE4, PRIM1, PRKAG1, PRKAG2, PRKCSH, PRMT2, PRMT5, PROSER3, PRP4K, PRPF31, PRPF38B, PRPF39, PRPF40B, PRR11, PRR14, PRR29, PRR5, PRRC2A, PRRG2, PRX, PSD4, PSMA1, PSMA4, PSMB10, PSMB4, PSMC1, PSMC3IP, PSMC4, PSMC5, PSMD10, PSMD11, PSMD12, PSMD13, PSMD2, PSMD4, PSMD8, PSME1, PSME2, PSRC1, PTBP1, PTCD3, PTCH1, PTDSS2, PTGES2, PTGR2, PTGS2, PTK7, PTMA, PTPN18, PTPN6, PTPRF, PTPRM, PTPRO, PTPRS, PTTG1, PWP2, PWWP3A, PXDN, PYCR1, PYCR2, QKI, QRICH1, QTRT1, R3HCC1, RAB11FIP1, RAB15, RAB24, RAB26, RAB34, RAB37, RAB3IP, RAB4B, RABGGTA, RABGGTB, RABL6, RACK1, RAD23A, RAD50, RAD51D, RAD52, RAD54L2, RAD9A, RAI2, RALGAPA1, RALGDS, RAN, RANBP1, RANBP3, RANGRF, RAP1GAP, RASAL1, RASGRP2, RASL10A, RASSF4, RASSF7, RAVER1, RBBP7, RBCK1, RBM25, RBM3, RBM33, RBM39, RBM41, RBM45, RBM5, RBM6, RBM8A, RBMX, RBP5, RC3H2, RCCD1, RCHY1, REC8, RELA, RELB, RELL2, RELT, RENBP, REPS1, RETREG2, REV1, REX1BD, RFNG, RGL2, RGP1, RGS12, RGS2, RGS4, RHBDF1, RHBDF2, RHBG, RHOC, RHOT2, RHPN1, RIN3, RIOK1, RIOK3, RIPOR1, RLIG1, RMC1, RMND5B, RMP64, RNASEH2A, RNASEH2B, RNASEH2C, RNASEK, RND1, RNF10, RNF103, RNF123, RNF126, RNF167, RNF181, RNF185, RNF207, RNF214, RNF215, RNF220, RNF25, RNF40, RNF44, RNH1, RNPC3, RNPEPL1, ROBO3, ROMO1, RPAIN, RPAP1, RPGR, RPL10, RPL10A, RPL11, RPL13, RPL13A, RPL14, RPL17, RPL18, RPL18A, RPL19, RPL23, RPL27, RPL28, RPL3, RPL30, RPL31, RPL37A, RPL38, RPL4, RPL7A, RPL8, RPL9, RPLP0, RPLP1, RPP21, RPP30, RPRD1A, RPS10, RPS11, RPS13, RPS15, RPS15A, RPS16, RPS17, RPS18, RPS2, RPS20, RPS23, RPS24, RPS26, RPS27, RPS27A, RPS27L, RPS28, RPS3, RPS4X, RPS6KB1, RPS6KB2, RPS6KL1, RPS7, RPS9, RPSA, RRAS, RREB1, RRM2, RRP12, RRP8, RSKR, RSRC2, RSRP1, RTBDN, RTF2, RTTN, RUFY1, RUNDC3A, RUSC1, RUVBL2, RWDD2B, S100A13, SAFB, SALL3, SAMD4A, SAMD8, SAMHD1, SARM1, SART1, SASS6, SAT2, SBF1, SBNO2, SCAMP2, SCARB1, SCARB2, SCARF1, SCART1, SCHIP1, SCLY, SCN1B, SCNN1D, SCRIB, SCRN2, SCYL1, SDC3, SDK1, SEC13, SEC14L1, SEC14L2, SEC23A, SEC24C, SEC31B, SELENBP1, SELENOM, SELENOP, SELENOS, SEMA3B, SEMA4B, SERAC1, SERHL2, SETD4, SETD5, SETD6, SETDB1, SETMAR, SF1, SF3A2, SF3B1, SFI1, SFT2D1, SGCE, SGK1, SGSM2, SGSM3, SH2D3A, SH3BP2, SH3TC1, SHBG, SHFL, SHISA5, SHKBP1, SHMT2, SHPRH, SIDT2, SIGMAR1, SIPA1L1, SIRT2, SIRT6, SIRT7, SKIC2, SKIC3, SLAIN2, SLC10A3, SLC11A1, SLC12A4, SLC17A9, SLC20A1, SLC22A23, SLC22A5, SLC25A1, SLC25A11, SLC25A3, SLC25A37, SLC25A39, SLC25A45, SLC26A6, SLC27A1, SLC29A1, SLC2A11, SLC2A3, SLC2A4RG, SLC2A6, SLC33A1, SLC33A2, SLC35A5, SLC35B1, SLC35H1, SLC37A4, SLC38A7, SLC38A9, SLC39A9, SLC3A2, SLC41A3, SLC44A2, SLC47A1, SLC48A1, SLC4A11, SLC4A2, SLC52A2, SLC5A6, SLC66A1, SLC6A8, SLC6A9, SLC75A1, SLC7A6, SLC7A6OS, SLC9A5, SLC9A6, SLCO1A2, SLU7, SLX4, SMARCA1, SMARCB1, SMARCC2, SMARCD3, SMARCE1, SMC4, SMIM15, SMIM43, SMOX, SMPD4, SMTN, SMYD2, SNAP23, SNCB, SNRNP25, SNRNP48, SNRPA1, SNRPE, SNX15, SNX16, SNX17, SNX22, SNX27, SNX32, SOCS2, SOD2, SORBS3, SPACA6, SPAG4, SPAG5, SPAG7, SPAG8, SPATA20, SPATA7, SPECC1L, SPEF1, SPEF2, SPEG, SPG7, SPHK1, SPIN3, SPINT2, SPMIP5, SPRYD3, SPSB3, SPTAN1, SRA1, SREK1, SRP14, SRRM1, SRRM2, SRSF1, SRSF4, SRSF5, SRSF7, SSB, SSBP4, SSH3, SSR4, SSRP1, SSX2IP, ST3GAL1, ST3GAL5, STAB1, STAG3, STAR, STARD3, STARD3NL, STARD5, STARD9, STAT2, STAT5B, STAT6, STEAP2, STIL, STING1, STK11, STK16, STK31, STK40, STMN1, STOML2, STRADA, STRIP1, STRN4, STUB1, STX10, STX16, STX18, STX4, STXBP2, SUGP2, SULF2, SUN1, SUN2, SUOX, SUPT6H, SUPT7L, SYMPK, SYNE1, SYNE3, SYNE4, SYTL1, SYVN1, SZT2, TAB3, TACO1, TAF15, TAF1C, TAF1D, TAF6, TAMM41, TANC1, TAP1, TARDBP, TASOR2, TATDN1, TBC1D10A, TBC1D20, TBC1D25, TBCA, TBCE, TBK1, TBL3, TCAIM, TCEA2, TCEAL4, TCF3, TCF4, TCF7, TCIRG1, TCOF1, TDG, TDRKH, TECR, TECTA, TEDC2, TEFM, TEKT2, TEKT3, TEPSIN, TERF2, TFAP2A, TFAP4, TFPI, TFR2, TGFB1I1, TGFBI, THADA, THAP7, THEMIS2, THOC1, THOC6, THOP1, TIAL1, TIMCC, TIMELESS, TIMM10B, TIMM17B, TIMM21, TINF2, TJAP1, TJP2, TKFC, TKT, TLE2, TLN2, TM7SF2, TMC6, TMC8, TMED9, TMEM107, TMEM116, TMEM120A, TMEM138, TMEM141, TMEM147, TMEM150A, TMEM161A, TMEM168, TMEM175, TMEM185A, TMEM191B, TMEM191C, TMEM205, TMEM208, TMEM214, TMEM218, TMEM222, TMEM234, TMEM25, TMEM250, TMEM259, TMEM33, TMEM41B, TMEM52, TMEM59L, TMEM79, TMEM80, TMEM8B, TMEM91, TMEM94, TMEM98, TMSB4X, TMTC4, TMUB2, TMX2, TNFAIP2, TNFRSF10B, TNFRSF14, TNFRSF25, TNRC6A, TNS1, TNS2, TNS3, TOM1, TONSL, TOP3B, TOX4, TP53, TPCN1, TPM1, TPM2, TPM3, TPP1, TPP2, TPPP3, TPR, TRA2A, TRABD, TRAF3IP3, TRAF4, TRAPPC11, TRAPPC13, TRAPPC2L, TRAPPC4, TRAPPC6B, TRIM16, TRIM22, TRIM27, TRIM28, TRIM33, TRIM41, TRIM6, TRIM66, TRIP10, TRIP6, TRMT1, TRMT112, TRMT13, TRMT2B, TRMT6, TRMU, TRNAU1AP, TRO, TROAP, TRPM4, TRPM7, TRPT1, TRPV1, TSC1, TSC2, TSEN2, TSEN54, TSLIG2, TSLIG3C, TSNAXIP1, TSPAN1, TSPAN17, TSPAN31, TSPAN4, TSPYL2, TSTD1, TTC12, TTC14, TTC19, TTC23, TTC3, TTC31, TTC5, TTC8, TTLL3, TUBA1A, TUBA1B, TUBA4A, TUBB6, TUBGCP4, TUBGCP6, TWNK, TXNRD2, TYMP, TYROBP, U2AF1, U2AF1L4, UAP1L1, UBA5, UBA52, UBE2D3, UBE2Q1, UBE2T, UBE2V1, UBE3A, UBL5, UBQLN1, UBR1, UBXN1, UBXN11, UBXN4, UBXN6, UCHL1, UCK1, UCKL1, UFD1, UGP2, UHMK1, ULK2, ULK3, UNC119, UNC45A, UNC50, UNC93B1, UPF1, UQCRC1, UQCRQ, URM1, UROD, USE1, USF2, USP11, USP14, USP15, USP16, USP2, USP20, USP21, USP34, USP39, USP42, USP5, VAMP1, VARS1, VARS2, VASH2, VCP, VDAC2, VILL, VIM, VMA12, VPS11, VPS13B, VPS13D, VPS16, VPS26C, VPS28, VPS37A, VPS51, VPS52, WAC, WBP1, WDR11, WDR12, WDR13, WDR19, WDR24, WDR45, WDR46, WDR48, WDR55, WDR6, WDR62, WDR70, WDR73, WDR74, WDR81, WDR83, WDR90, WDR97, WDTC1, WHR1, WRAP53, WWP2, XAB2, XBP1, XPNPEP1, XPO1, XPOT, XRCC1, YBX2, YBX3, YDJC, YIF1A, YIF1B, YIPF3, YJU2B, YWHAB, ZBTB17, ZBTB21, ZBTB35, ZC3H11A, ZC3H14, ZC3H18, ZCCHC18, ZCCHC8, ZDHHC12, ZDHHC13, ZDHHC23, ZDHHC4, ZDHHC5, ZFAND1, ZFAND2B, ZFC3H1, ZFP69B, ZFPL1, ZFYVE19, ZFYVE26, ZGPAT, ZKSCAN1, ZMIZ2, ZMYM2, ZMYM3, ZMYM5, ZMYND15, ZNF10, ZNF12, ZNF160, ZNF181, ZNF213, ZNF226, ZNF232, ZNF248, ZNF266, ZNF276, ZNF3, ZNF317, ZNF333, ZNF34, ZNF383, ZNF419, ZNF438, ZNF446, ZNF517, ZNF577, ZNF593, ZNF598, ZNF649, ZNF653, ZNF655, ZNF692, ZNF7, ZNF711, ZNF76, ZNF789, ZNG1A, ZNHIT6, ZSCAN2, ZSCAN21, ZSCAN25, ZSWIM7, ZSWIM8, ZWINT, ZYX

Column: mmc5.xlsx-Shared_SE_Both_KOs-Unnamed_0
Caption: Supplemental Table S5
Genes (143): ABCA7, ABHD14A, ABHD14A-ACY1, ACOX3, ACTN2, AHCTF1, AMHR2, ARHGEF12, ARHGEF40, ARID5B, B4GALT4, BCS1L, BRD10, C1orf54, CALHM2, CAST, CCDC150, CCDC24, CDAN1, CDK5RAP1, CENPE, CENPK, CEP85, CHKB, CNOT6, COL4A5, CREM, CRTC1, CRTC3, CSAD, CYRIB, DBNL, DHRS3, DPAGT1, EIPR1, ELOVL5, ENOSF1, EPB41L2, EPSTI1, FBXL5, FOXM1, GABRD, GEMIN4, GPR137, GRB10, GRIPAP1, HACE1, HDAC10, HUWE1, ICA1L, IKBKE, IL15RA, IQCK, KAZALD1, LARP1B, LDLRAD3, LIMCH1, LIN7A, LPAR1, LRRC51, LSM14A, LSM4, MATCAP2, MEGF11, MEGF6, MPZL1, MTA1, MYL6, NASP, NBEA, NDOR1, NDRG1, NLK, NOXA1, NPHP4, NTAN1, NUMA1, ORC4, P4HA1, PARPBP, PARVB, PCSK6, PCSK7, PHLPP2, PIGA, PLD3, PLEKHJ1, PLOD2, PLPP4, POLR3GL, PPM1A, PPP1R12B, PPP1R7, PPP6R1, PRDM11, PRDM8, PSEN2, PTGR2, RACGAP1, RAD51D, RDH11, RESF1, RHBDL3, RNF217, SAMD4A, SEC61A2, SFXN5, SLC25A35, SLC25A36, SLC2A11, SLC66A3, SPG7, SPPL2A, STING1, SYMPK, TANGO6, TBC1D1, TMEM126A, TMEM14B, TMEM25, TP53I11, TRABD2B, TSC22D2, TSPYL2, TUBGCP5, TXNRD3, TYK2, UBIAD1, UGP2, URM1, WDR17, WDR91, WNK2, XRRA1, ZFAND3, ZFPM2, ZNF112, ZNF215, ZNF41, ZNF608, ZNF655, ZNF692, ZSWIM5

Column: mmc5.xlsx-Shared_SE_Both_KOs-Unnamed_1
Caption: Supplemental Table S5
Genes (143): ABCA7, ABHD14A, ABHD14A-ACY1, ACOX3, ACTN2, AHCTF1, AMHR2, ARHGEF12, ARHGEF40, ARID5B, B4GALT4, BCS1L, BRD10, C1orf54, CALHM2, CAST, CCDC150, CCDC24, CDAN1, CDK5RAP1, CENPE, CENPK, CEP85, CHKB, CNOT6, COL4A5, CREM, CRTC1, CRTC3, CSAD, CYRIB, DBNL, DHRS3, DPAGT1, EIPR1, ELOVL5, ENOSF1, EPB41L2, EPSTI1, FBXL5, FOXM1, GABRD, GEMIN4, GPR137, GRB10, GRIPAP1, HACE1, HDAC10, HUWE1, ICA1L, IKBKE, IL15RA, IQCK, KAZALD1, LARP1B, LDLRAD3, LIMCH1, LIN7A, LPAR1, LRTOMT, LSM14A, LSM4, MATCAP2, MEGF11, MEGF6, MPZL1, MTA1, MYL6, NASP, NBEA, NDOR1, NDRG1, NLK, NOXA1, NPHP4, NTAN1, NUMA1, ORC4, P4HA1, PARPBP, PARVB, PCSK6, PCSK7, PHLPP2, PIGA, PLD3, PLEKHJ1, PLOD2, PLPP4, POLR3GL, PPM1A, PPP1R12B, PPP1R7, PPP6R1, PRDM11, PRDM8, PSEN2, PTGR2, RACGAP1, RAD51D, RDH11, RESF1, RHBDL3, RNF217, SAMD4A, SEC61A2, SFXN5, SLC25A35, SLC25A36, SLC2A11, SLC66A3, SPG7, SPPL2A, STING1, SYMPK, TANGO6, TBC1D1, TMEM126A, TMEM14B, TMEM25, TP53I11, TRABD2B, TSC22D2, TSPYL2, TUBGCP5, TXNRD3, TYK2, UBIAD1, UGP2, URM1, WDR17, WDR91, WNK2, XRRA1, ZFAND3, ZFPM2, ZNF112, ZNF215, ZNF41, ZNF608, ZNF655, ZNF692, ZSWIM5

Column: mmc5.xlsx-Shared_A5_Both_KOs-Unnamed_0; mmc5.xlsx-Shared_A5_Both_KOs-Unnamed_1
Caption: Supplemental Table S5
Genes (15): ARHGEF40, CCDC24, CEP295, CS, HDLBP, ILKAP, IRF3, PRDM10, RPS25, SS18, STK16, VPS50, ZKSCAN8, ZNF552, ZZEF1

Column: mmc5.xlsx-Shared_A3_Both_KOs-Unnamed_0; mmc5.xlsx-Shared_A3_Both_KOs-Unnamed_1
Caption: Supplemental Table S5
Genes (22): ABCC10, ABLIM2, AKAP10, CAST, CHKB, FAAH, FDXR, GCLC, GUCY1B1, HECW2, HOXB3, ISYNA1, LY6E, MITF, PTGR2, PTPRD, TMEM184B, TMEM214, TNFRSF25, ULK3, ZDHHC20, ZNF584

Column: mmc5.xlsx-Shared_MXE_Both_KOs-Unnamed_0; mmc5.xlsx-Shared_MXE_Both_KOs-Unnamed_1
Caption: Supplemental Table S5
Genes (13): ABCC8, ALG13, BSPRY, COQ8B, CYRIB, GRB10, HHAT, LRRFIP1, MTA1, ODF2, PLOD2, SLC2A11, UNKL

Column: mmc5.xlsx-Shared_RI_Both_KOs-Unnamed_0; mmc5.xlsx-Shared_RI_Both_KOs-Unnamed_1
Caption: Supplemental Table S5
Genes (21): ADAMTS10, BAX, CACNB4, CARD9, CENPT, CFAP70, COCH, DNAH1, EXOSC8, ILK, LIN37, MIB2, MINK1, PCSK4, RAD52, RNF207, TDG, TMEM107, TMEM191B, U2AF1, ULK3
